Paper: PMC12431854
Gene lists read by software from the paper's tables and supplementary files (Rummagene). Names were converted to human gene symbols, whatever the organism studied; row order is not kept.

Column: 41556_2025_1751_MOESM2_ESM.xlsx-SuppTable2-Gene
Genes (487): RSPH14 OR7C2 ADAT2 MYOC OR4E2 KCNMA1 KDM3A INSIG2 SMCO3 GRPEL2 MMP11 NEBL SLC35D4 ETV7 EPB41L4B IFNA14 RAB3IP AQP4 REEP4 TMEM128 AVPR1A OR5H1 TMEM268 MAGEA3 HDAC9 MMP20 HRH2 FIGNL2 PABPC4 SAP30L PHYHIPL LRRC75B GLS TOM1L2 TPBGL ZNF708 CLEC4G CNFN ACOT11 ATG10 CLEC11A NOD2 FSD2 PSMD14 RPP30 ZNF534 EFCAB5 WBP1 ZSWIM8 LRRC26 RNF217 TMEM186 POMK CLSTN3 TXLNG WNT7B IFNA21 SYT16 TCN2 HERC3 SDHC ATRN CCDC9B AOAH INPP4A MAGEA12 NUP153 KCNS2 RNF135 CHLSN JKAMP MMD2 PLEKHF2 GSTM2 ALDH9A1 KRTAP6-3 FAM184B CD44 TROAP SUPT20HL1 ANKRD45 SMPX NKX2-3 RFX5 ZFHX3 SNAI1 DPT EDA2R ZDHHC20 KRT72 PBX2 APOBEC3C DISP3 AKAP11 C3 ALG2 CYB561D1 GRXCR2 LRRC69 ZFYVE16 NSG2 ADAM11 KLHL12 TRIP6 EEF1A2 BECN2 DCT ABHD14B MIF4GD HES6 MPRIP FXYD1 RHEBL1 POU5F1 GABBR2 ZNF141 P3H3 APOL1 ALS2 ZMYND11 UBN2 KLK10 SMIM11 ASMTL RAB28 NCSTN MGST2 MYO18A MAP4K2 REXO1 CNOT12 WDR5 AGTPBP1 SKA1 PRSS16 NKX1-1 FRS2 ANKRD36B GNL3L MT1A DNPEP LCMT2 TXNDC9 IP6K2 CCNG1 GLT6D1 KIAA0408 BORA HSFY1 HSF2BP C8G FLNA L3MBTL2 PARP4 NASP TAF5 C1QL3 ZNF765 SPATA19 CT45A1 CBY3 ZRSR2 EGFR NPNT AVEN SIGLECL1 SYNDIG1L STRADA RNF130 PIGL CDHR2 NVL C1orf87 SMO ATP2B4 DYNLL1 PSMD13 FNDC7 SNTB2 VTN GPATCH2L KBTBD3 H2BC18 TMX3 DNTTIP1 CNOT4 EED JRK SLC2A11 PRSS55 BMP6 SDF4 SNX21 LYZL4 SLC9A4 EXPH5 ANTXRL SOS2 ACOT4 ZNF746 SYNGR2 MRC1 RNASE6 ART4 PTAFR ZNF441 PJA2 DENND4B TSSK4 CTAG1B RADX BTBD8 USP42 KCNK13 PLBD2 GPSM1 FGD4 MEN1 ZNF585B MTM1 CHRD INSIG1 IL5RA ARFGAP1 TMEM178B MDC1 MESP2 HOOK3 ADAM12 TCEAL9 RTL10 PLAAT4 HOXD10 SMIM24 TIMM10B PKM PTX4 JOSD2 RAB40C PLA2G2A SPINT4 KIAA1549L ACTR3B LRRC42 RLF LRP11 APOA2 HTN1 LAMP1 G3BP2 ABCC9 NEXN RECQL4 DEFB4A MDFI SV2A OR51S1 PLOD1 ADAT3 BLM KSR1 ZFAT MLN ANGPTL5 BHLHA9 ZNF32 GPR176 UGT2B10 RAB3GAP1 GJD3 FAM227B DOC2A SATB2 PTPN11 GATA3 GSTM1 MGAT4D KRTAP4-6 BCL9 OR51A4 NRSN2 SHISA9 OR4X1 ZNF595 RNF208 RNF2 AGPAT2 DCK SLC16A1 GLI2 CCND2 FAM177B SCAMP3 NANOGNB MYO6 AMELY ATPAF2 DCLRE1A P2RX4 TPH2 TRNT1 SELPLG C1QTNF2 AS3MT PANK4 AP5Z1 CNNM2 KIF20A KLHL1 HSPB7 PHF14 TET3 OR7C1 ELK4 LCOR RAD18 ZNF799 SSTR2 EPSTI1 WFDC13 HAVCR1 LRRIQ4 PLEKHA6 BTBD9 LST1 LCE1F MIF SLC52A2 OR5J2 TEX9 APOBEC3B NKAIN4 TIMD4 BTBD10 CBFA2T2 HAPLN3 SCGB1D4 TAF1A CCDC154 FAM153A CBFB OR52H1 ATG7 PSMB10 PRAMEF8 KRTAP10-8 UBQLN4 SERPINB3 SNAPIN KHDRBS3 BMPR2 PWWP3B CENPH C9orf152 GAREM2 MOB1B AIM2 DHRSX GMEB1 XRCC6 SPTLC3 ZNF556 NUDT2 IZUMO1 DUSP15 UGT1A1 AFF1 ANKS4B KCNA7 DLST OSBPL10 TMPRSS11B PAGE5 CFAP210 DAPP1 UBE2D4 SLC30A6 TOMM40L SYNJ2BP-COX16 KEAP1 GTF2A2 BCOR FAM124A AKAP4 OR2S2 FOXC2 CCND1 ZNF501 S100A6 BEND4 RNF151 ZNF92 LTBP4 PXYLP1 GMEB2 UBAC2 RLN1 PPP1R18 TMEM233 ADAMTS19 PPP2CB NLRP11 LYG1 TNFRSF10A CNIH2 OR2F1 C5orf47 MMP15 PRAMEF11 RPL7L1 CAMK2G EBLN2 TNP1 TRIQK MT1M ZFP36L2 TBCCD1 DCAF7 LARGE1 FBXO5 SLC29A3 BTNL9 ABHD17A DAD1 SNAP23 TSPAN11 VN1R2 FLG CCDC117 ZFP2 ESX1 OR5D18 PCSK1 KIDINS220 PPP1R2 CYS1 FURIN PRND GPR21 LECT2 BRCA2 TEX15 OR8G1 VDAC3 KIF18A SPEN SEC16B SPANXN5 NAPSA SS18L2 LSP1 ALPI RAET1L RNASEK KRT15 TGFBR1 ZNF410 CCDC124 SHOX TVP23B GART CLPTM1 TADA3 TIMM22 DMRTC1 RNF133 ZNF730 SUZ12 TOX3 ZMYM3 ZDHHC11 MGAT4A RADIL TLR6 PRKAG2 FUT5 GALK1 SFMBT1 OR4K14 ELOVL4 FAM110D MAG TFAP2E HNRNPR RNF214 MYMK ZNF234

Column: 41556_2025_1751_MOESM2_ESM.xlsx-SuppTable2-Essential_Genes
Genes (465): MRPL40 NAA10 GTF2H1 NOB1 GPN2 ILF2 EIF5B UXT TRMT112 EIF4E PELP1 GRPEL1 DLG5 VASN SRPRB GRWD1 PPP1R12A PDRG1 RPS23 RIOK1 ZC3H8 MRPL17 MIS18BP1 ATP6AP1 CNOT3 GFER TAF1B AFG3L2 PPP2R2A PFDN2 TEX10 TRAPPC11 CNOT2 KRI1 GTF2E2 SMC2 PPIE RBMX GINS4 TUBB TUBGCP6 HJURP SART3 SEC61A1 TSR2 VPS52 NCAPG EPRS1 POLR1D MCRS1 RSL1D1 PMVK UTP23 TERF2 NBAS SNRNP25 PRIM1 TANGO6 FANCL MCM2 ILF3 RPF1 EIF2B3 SNRPF ATP2A2 SPC24 ACTL6A VDAC2 POLE2 RPA1 OGT DGCR8 POLA1 ATP6V1H DDOST SRSF1 HARS1 IGBP1 WDR33 MRPL57 SRP54 WDR18 RPP21 DDX31 PPWD1 NAA30 CLTC SEC13 EMG1 ANAPC15 CLP1 POTEC MED14 SNRPA1 NUCLEOLIN TSG101 SREBF2 ICE1 DCLRE1B USE1 USP39 STAG2 DDX21 DDB1 EXOSC4 DDX54 YAP1 POLA2 ECD EXOSC8 HSD17B12 NUMA1 NAA20 VPS33A NFYC PSMB1 ATP6V0B LSM7 AFG2A SMC1A RNPC3 ACTR1A SNW1 SCAP PDCD2 VPS28 ERCC3 CHERP NUDT21 E4F1 RAD51C SKA2 CENPC TUBGCP2 ANKLE2 NCAPD3 DUT HMGCS1 CHMP4B POLR2L TUFM INTS4 LTV1 MCM7 H2AZ1 DCTN4 OSBP EXOSC2 EIF4G2 UBL5 APBB1 BUD23 LSG1 ABCE1 MED21 NHP2 ATP6V0C DPF2 ESS2 CEPT1 UBAP2L POLR1C INTS14 MCM3 CPAP TOMM40 SMARCB1 FDFT1 EEF2 HAUS6 RCL1 RTEL1 PRPF38B URM1 POT1 WDR43 DDX46 PABPC1 INTS2 DNM2 GAPDH MIS12 RNF25 CCT5 WDHD1 UPF2 RPS5 COPS6 RIOK2 MRPS18A SEC16A AFG2B PTPN23 POLR3E COPA ARPC2 NOL7 OSGEP DDX55 COG4 YARS1 PTCD3 RMP64 NOL9 VPS13D HNRNPU DDX6 RPLP0 CPSF2 MRPS12 DTL DYNC1H1 TIMM17A MRPS26 TUBGCP3 RCC1 ATP6V1B2 GINS2 DCTN5 PHB1 RPA3 SFPQ COPS2 MCM10 RAD9A POLR2G LUC7L3 SEPHS1 PUF60 CDC7 SNRPD2 HNRNPF DDX3X NSL1 NAPA MRPL22 FBL ATP6V1C1 SPIDR CFL1 HINFP VIRMA COG3 PSMB2 PSMD4 ANAPC4 WDR74 BUD31 PRDM14 PMPCA POP7 INTS7 MRPS25 SYS1 OPA1 ELP5 MED8 SKP1 TAF1C EIF3I USP7 NKAP MAD2L1BP RBM33 FANCB EEF1G SNRPD1 RBM25 INTS13 TOMM22 DCTN2 ALDOA MOCS3 RAB6A PHAX ISCU NIP7 EBP YJU2 CSTF3 INTS1 NAA50 CHAF1B BRF1 YKT6 ZNHIT2 CIAO3 CARS1 ATP6V1G1 SDE2 SRP68 TRAF2 LRR1 CHMP6 RPF2 VPS53 BOP1 KIF4A POLR3K ABCF1 SF3B5 TAF2 CTU1 TOP2A MCM5 INTS6 ITGB1 HNRNPH1 CCT7 TRRAP EXO1 ATP6V1E1 FAU ECT2 SRF RER1 THOC2 EIF2B4 ANHX IPO11 GATAD2A TSR1 SEH1L ATP6AP2 PMPCB ATP6V0D1 LSM4 PPP1CB STT3B POLR1B PCBP2 RUVBL2 ARPC4 IER3IP1 COPS5 POLR1G NELFCD NOP10 HNRNPK ORC3 HAUS5 DDX41 NUP133 RIC1 RRS1 MRPL41 CENPK YME1L1 DIS3 HNRNPL DKC1 ATP6V1A MON2 DARS1 GPKOW DIMT1 RBX1 ZNF236 UBE2D3 RPS25 POLR1E NOP14 TNPO1 RFC5 NELFA KANSL2 VARS1 LSM6 TP53RK XRN2 TNPO3 VPS37A COPB1 TAF7 DHX38 GRB2 HNRNPC BUB3 IARS1 UBE2T CENPM RANGAP1 RPAP1 NCAPD2 TIMM9 LONP1 TINF2 SQLE CHEK1 RSL24D1 WDR89 MED4 MCM6 NSF PAFAH1B1 CKAP5 PPP1R8 GGPS1 THG1L PRPF19 RRP15 SRBD1 URI1 EIF1AX SF3A2 NARS1 RACK1 HEATR1 HUWE1 ZFX PAXBP1 USP8 NOL12 INTS10 POLR3B RPS28 RPAP2 FAAP24 RPS9 GPX4 BUB1B ABT1 NUTF2 U2SURP EIF3E DNAJC11 KIF20B SRCAP SCFD1 DHX15 SF3B1 MTBP ANAPC11 MED10 TBCC MRPS10 MID1IP1 RBM17 NCBP1 SAP130 GPN1 UBE2I PMF1-BGLAP PRIM2 EXOSC9 COPS3 TGS1 WDR1 RFC3 HAUS3 ACTR10 HYPK PUM3 CDC73 RPP14 PRELID1 PHB2 PHF5A ZNF335 UBA1 NUP43 INTS5 PRDM10 SNAPC4 IPO13

Column: 41556_2025_1751_MOESM2_ESM.xlsx-SuppTable4-Ectoderm
Genes (23): NOS2 NEUROG1 WNT1 LMX1A COL2A1 DMBX1 SOX10 SDC2 POU4F1 ASCL1 OTX2 SNAI2 NR2F2 GLI1 EN1 DRD4 PRKCA PAX3 NR2F1 PAPLN PAX6 SOX1 ZBTB16

Column: 41556_2025_1751_MOESM2_ESM.xlsx-SuppTable4-Mesoderm
Genes (23): FOXF1 MESP1 TAL1 ALOX15 NKX2-5 HEY1 NR5A2 SNAI2 COLEC10 HAND2 EOMES TBXT TBX3 SRF GATA4 MEF2C HOPX PDGFRA TBX5 HAND1 CDX2 FGF4 PTHLH

Column: 41556_2025_1751_MOESM2_ESM.xlsx-SuppTable4-Endoderm
Genes (23): NR5A2 GATA4 SOX17 FGF4 CDH20 FOXP2 FOXA2 MIXL1 PHOX2B FOXA1 CPLX2 GATA6 SMAD2 NODAL HNF1B POU3F3 TBXT PTHLH HHEX FOXH1 PRDM1 EOMES KLF5

Column: 41556_2025_1751_MOESM3_ESM.xlsx-Fig_2-Unnamed_3
Genes (41): DAPK3 CRIM1 DENND3 CPE SLC2A3 STARD4 FAM219A JAG2 PLEKHA6 INPP1 CSPG5 COTL1 IFFO2 ITPRIPL2 SIK1 F3 METRNL ST8SIA1 SBF2 SLC2A14 PDLIM4 AMPD2 MXRA5 PLXND1 CNN1 LAMA4 OXTR MAOB ACHE BAIAP3 JAM2 SH2D7 MCTP1 ITGA3 LIPA LMO2 LSMEM1 INSIG1 EFNA1 STK40 SPRED2

Column: 41556_2025_1751_MOESM3_ESM.xlsx-Fig_2-Unnamed_4
Genes (31): GRID2IP TMBIM1 CCDC17 ECHDC3 PCDHAC2 CYP11A1 LY6E EFEMP1 EPS8L1 PDE2A MMP15 EDA ELN GPRIN2 DMXL1 FREM2 C19orf84 PCDHAC1 SLC22A5 KCNQ2 SMIM24 SAMD13 RASIP1 RGS5 CGREF1 CORO7 HLA-DQB1 CNRIP1 FGFR4 SLC35F3 C1QL3

Column: 41556_2025_1751_MOESM3_ESM.xlsx-Fig_2-Unnamed_6
Genes (46): TLL2 SRD5A3 TMEM177 MB21D2 SLC37A1 PRLR EBLN2 THEM4 FHDC1 TEK ADD2 HSPA8 ALG1 SRSF3 PLCB3 SLC25A20 ZNF587B KIAA0825 AKAP7 LHFPL2 PYCR3 NAT1 DHRS2 MNS1 ZNF485 WDR3 MYH3 SPRYD4 NAGPA DYDC2 RAB15 PLAAT1 CLN6 UNC5D MCM5 CISD1 ANO2 FAM124A PITPNC1 ADSL SLC16A13 SORD TSR1 PRMT2IP AUNIP DMC1

Column: 41556_2025_1751_MOESM3_ESM.xlsx-Fig_2-Unnamed_7
Genes (37): PIP5KL1 ANXA11 IGFBP4 CD55 ITPRIP HLA-DOA DMKN SCN5A GSE1 ARHGEF19 CD40 MARVELD2 TEX264 KCNS3 GRIK4 IGSF1 GRM8 PLOD2 CACNG8 UNC93B1 SHROOM4 SACK1B BDNF SHANK2 PIEZO1 SYT14 ACSBG1 NLE1 SYNE4 ARPC1B SCARB1 DPEP1 SYN2 MET CGN COBLL1 TMEM178B

Column: 41556_2025_1751_MOESM3_ESM.xlsx-Fig_2-Unnamed_8
Genes (8): ZBTB16 FOXO1 HES4 PRDM14 NR2F1 PAX6 POU5F1 NANOG

Column: 41556_2025_1751_MOESM3_ESM.xlsx-Ext_fig_2-Ext_fig_2a
Genes (27): PPP1R18 SMPX ZSWIM8 RLF POU5F1 CCND1 GLI2 KRT15 MEN1 PTPN11 SUZ12 TGFBR1 BCOR DLST RPP30 VTN SLC52A2 SDHC MAG ABHD17A CBFA2T2 RPL7L1 DENND4B KRTAP4-6 EED CCNG1 GRPEL2

Column: 41556_2025_1751_MOESM3_ESM.xlsx-Ext_fig_4-Ext_fig_4a
Genes (7): ZBTB16 MAP2 PAX6 DACH1 HES4 NR2F1 EMX2
